Paper: PMC10760972
Source: Rummagene, which extracts columns of genes from supplementary tables. Genes are given as human symbols even where the study used another organism, and not in the table's order.

Column: jci-134-172137-s161.xlsx-Figure_5A-Unnamed_1
Caption: Supporting data values
Genes (665): AAAS, AASDHPPT, ABCD3, ABT1, ACACA, ACAT1, ACOT7, ACP1, ACTB, ACTBL2, ACTG1, ACTL6A, ACTN1, ADAR, AIFM1, AIMP1, AIMP2, AIP, AK2, ALB, ALDH18A1, ALDOA, ANXA2, ANXA5, APEX1, APRT, ARF3, ARG1, ARHGDIA, ARID2, ARPC4, ATAD3B, ATP1A1, ATP2A2, ATP5F1A, ATP5F1B, ATP5F1C, ATP5MF, ATP5PB, ATP5PO, AURKA, AZGP1, BLTP1, BLVRA, BSG, BUB3, C19orf53, C8orf33, CACYBP, CAD, CALML5, CAPZA1, CAPZB, CASP14, CCT2, CCT4, CCT5, CCT6A, CCT7, CCT8, CDC27, CDCA8, CDK1, CDK4, CDKN2A, CFL1, CHAF1B, CHD4, CHD7, CHMP4B, CHORDC1, CHTOP, CISD2, CLIC1, CLK3, CLNS1A, CMC1, CNN3, COPS8, CPOX, CPSF1, CPSF6, CRYZ, CSDE1, CSE1L, CSNK1D, CSNK2B, CSRP2, CSTA, CTPS1, CTSD, CUL4B, CYC1, CYCS, CYFIP2, DAD1, DAP3, DCAF7, DCD, DDB1, DDX1, DDX17, DDX21, DDX39A, DDX3X, DDX47, DDX5, DDX50, DDX6, DEK, DHX15, DHX36, DHX40, DHX9, DIMT1, DIRAS2, DLD, DNAJA1, DNAJA3, DNAJB1, DNAJB11, DNAJC9, DPM1, DRG1, DSG1, DSP, DSTN, DYNLL1, EED, EEF1A1, EEF1A2, EEF1B2, EEF1D, EEF1E1, EEF1G, EEF2, EFTUD2, EIF2S1, EIF2S3, EIF3A, EIF3B, EIF3CL, EIF3D, EIF3H, EIF3I, EIF3K, EIF3M, EIF4A1, EIF4A3, EIF4B, EIF4E2, EIF4H, EIF5AL1, EIF6, ELAVL1, EMC2, EMD, EMG1, ERH, ESYT1, ETFA, ETFB, EWSR1, EXOSC1, EXOSC2, EXOSC3, EXOSC4, EXOSC6, EZH2, FABP4, FABP5, FARSA, FASN, FAU, FBL, FHL1, FKBP4, FLG2, FLNA, FLNB, FLNC, FRG1, FUBP3, FUS, FXR1, GANAB, GAPDH, GART, GIGYF2, GIN1, GLOD4, GMPPB, GNB1L, GNB4, GNL3, GOT2, GPI, GRIK1, GSDMA, GSTP1, GTF3C3, H1-0, H1-10, H1-2, H1-3, H1-4, H2AC20, H2AC25, H2AZ2, H2BC18, H2BC21, HADH, HADHA, HBB, HBE1, HCFC1, HDAC1, HDAC2, HDLBP, HEATR1, HERC1, HERC5, HMGB1, HMGB2, HMGN3, HNRNPA1, HNRNPA2B1, HNRNPA3, HNRNPAB, HNRNPC, HNRNPD, HNRNPF, HNRNPH1, HNRNPH2, HNRNPH3, HNRNPK, HNRNPL, HNRNPM, HNRNPR, HNRNPU, HNRNPUL2, HP1BP3, HPRT1, HRNR, HSD17B10, HSD17B12, HSD17B4, HSP90AA1, HSP90AB1, IDH3A, IGBP1, IGF2BP1, IGLL5, ILF2, ILF3, IMP3, IMPDH2, INCENP, IPO4, IPO5, IRS4, ITGA11, JUP, KHDRBS1, KHSRP, KIF20A, KIF22, KIF23, KIF2A, KIF2C, KPNA2, KPNA4, KPNB1, KPRP, LAGE3, LAS1L, LCK, LCN1, LDHA, LDHB, LMNA, LMNB1, LRPPRC, LRRC59, LRWD1, LTF, LUC7L2, LYZ, MACROH2A1, MAD2L1, MAP4, MAPK1, MAPRE1, MATR3, MCAT, MCM3, MCM4, MCM5, MCM7, MDH1, MDH2, MKI67, MMGT1, MOGS, MRPL10, MRPL13, MRPL15, MRPL19, MRPL20, MRPL38, MRPL39, MRPL4, MRPS11, MRPS14, MRPS17, MRPS18B, MRPS2, MRPS22, MRPS23, MRPS28, MRPS31, MRPS34, MRPS7, MRPS9, MTHFD1, MTHFD1L, MTHFD2, MYH9, NAA40, NACA, NCBP1, NCCRP1, NDUFAF3, NDUFB9, NDUFS2, NDUFS3, NDUFS7, NDUFV2, NHP2, NME1, NOL9, NONO, NOP56, NOP58, NPEPPS, NR2F2, NSDHL, NSUN2, NTHL1, NTPCR, NUCLEOLIN, NUDT13, NUDT21, NUP107, NUP133, NUP155, NUP160, OSGEP, OSTC, PABPC1, PAICS, PARK7, PARP1, PCBP2, PCMT1, PCNA, PDCD11, PDCD2L, PDHA1, PDHB, PDIA6, PEBP1, PFDN2, PFN1, PGAM5, PGRMC2, PHB1, PHB2, PHGDH, PIP, PKM, PKN2, PLOD1, PLS3, PNP, POGZ, POLDIP2, POLDIP3, POLR1C, POLR2B, POLR2H, POP7, PPIA, PPIB, PPP1CA, PPP1CB, PPP1CC, PPP2CB, PPP2R1A, PPP6C, PRDX1, PRDX2, PRDX4, PRDX6, PRKDC, PRMT1, PRMT5, PRPF19, PRPF8, PRPS2, PSAT1, PSMA1, PSMA3, PSMA4, PSMA5, PSMA6, PSMB1, PSMB3, PSMB4, PSMB5, PSMB6, PSMD1, PSMD14, PSMD3, PSME3, PSMG1, PTBP1, PYCR1, RAB14, RAB7A, RAC3, RAD21, RAE1, RALY, RAN, RANBP2, RAP1B, RBBP4, RBBP6, RBBP7, RBFOX2, RBM12B, RBM39, RBM4, RBM6, RBMX, RCC1, RCC2, RFC2, RFC4, RFC5, RHOA, RIF1, RNASE4, RNF2, RPL10, RPL10A, RPL11, RPL12, RPL13, RPL13A, RPL14, RPL15, RPL17, RPL18, RPL18A, RPL19, RPL21, RPL22, RPL23, RPL23A, RPL24, RPL26, RPL27, RPL27A, RPL28, RPL29, RPL3, RPL30, RPL31, RPL32, RPL34, RPL35, RPL35A, RPL36, RPL36AL, RPL37A, RPL38, RPL4, RPL5, RPL6, RPL7, RPL7A, RPL8, RPL9, RPLP0, RPLP1, RPLP2, RPN1, RPN2, RPP30, RPS10, RPS11, RPS12, RPS13, RPS14, RPS15, RPS15A, RPS16, RPS18, RPS19, RPS19BP1, RPS2, RPS20, RPS21, RPS23, RPS24, RPS25, RPS27, RPS27A, RPS28, RPS29, RPS3, RPS3A, RPS4X, RPS5, RPS6, RPS7, RPS8, RPS9, RPSA, RPUSD3, RRP12, RRP15, RUVBL1, S100A8, S100A9, SAFB, SBSN, SCAF8, SCO1, SDF2L1, SDHB, SEC22B, SEC61A1, SEC61B, SEH1L, SEPHS1, SERBP1, SERPINB12, SERPINB3, SF3A1, SF3B3, SFPQ, SFXN1, SLC16A1, SLC1A5, SLC25A1, SLC25A11, SLC25A13, SLC25A3, SLC25A5, SLC25A6, SLC3A2, SLIRP, SMARCA5, SMC2, SMC3, SMCHD1, SNRNP40, SNRPA, SNRPA1, SNRPB, SNRPD1, SNRPD2, SNRPD3, SNRPE, SOCS6, SPTAN1, SPTBN1, SRGAP3, SRM, SRP14, SRPRB, SRRT, SRSF1, SRSF3, SRSF6, SRSF7, SRSF8, SRSF9, SSBP1, SSR1, SSR3, SSR4, STEEP1, STOML2, STRAP, STUB1, SUGT1, SUMO4, SUPT16H, SUZ12, SYNCRIP, TAGLN2, TALDO1, TARDBP, TARS1, TBCB, TCEA1, TCP1, TERF2, TFAM, TFB1M, TGM1, TGM3, THOC3, THRAP3, TIMM50, TK1, TLN1, TMED10, TMED9, TMEM33, TMPO, TOMM20, TOP2A, TOP2B, TP53, TPI1, TRA2A, TRA2B, TRAP1, TRIM28, TRIP12, TXN, UBA52, UBE2D3, UBE2NL, UBE2S, USP7, USP9X, UTY, VAPB, VCP, VDAC2, VIM, VPS26A, VPS35, WDR3, WDR5, WDR6, WDR77, WRNIP1, XPO1, XRN2, YLPM1, YTHDF2, YWHAE, YWHAG, YWHAQ, YWHAZ, ZC3HAV1, ZNF326, ZNF800

Column: jci-134-172137-s156.xlsx-Figure_S4C-BRCA2-Big-Gene_Symbol
Caption: Supplemental table 3
Genes (271): ACLY, ACTB, ACTN1, ADAR, ADRM1, AHCTF1, AHCY, ALB, ALDH1L1, ALDH1L2, AMOT, AMPD2, ANK3, APC2, ASXL2, ATAD3A, ATP5F1A, ATP5F1B, AURKB, BAP1, BCKDHA, BCKDK, BRCA2, BUB1B, CAD, CAND1, CASP12, CCDC174, CCNB1, CCT2, CCT3, CCT4, CCT5, CCT6A, CCT7, CCT8, CDC20, CDC27, CENPV, CEP97, CHD4, CKAP2, CLCN7, CLTC, COPS3, CORO1C, CRY2, DAG1, DBT, DCTN2, DDB1, DDOST, DDX17, DDX21, DDX39A, DDX3X, DDX5, DDX54, DDX56, DHX9, DKC1, DLAT, DLD, DLG5, DLST, DNAJA1, DYNC1H1, EEF1A1, EEF1G, EEF2, EHD4, EIF3B, EIF3CL, EIF3F, EIF4A1, EIF4A3, EIF4G1, EML3, ENO1, EPRS1, ESYT1, FASN, FLII, FLNA, FLNB, FOXK2, FTSJ3, GMCL1, GPI, GRAMD1A, H1-2, H1-4, H2AC25, H2AZ2, H2BC11, H2BC12, H2BC18, H2BC26, HADHA, HCFC1, HDLBP, HDX, HNRNPC, HNRNPH1, HNRNPK, HNRNPM, HNRNPR, HNRNPU, HP1BP3, HSP90AA1, HSP90AB1, HSP90B1, HSPA4L, HSPA5, HSPA8, HSPA9, HSPD1, IGF2BP1, ILF2, ILF3, IMPDH2, INCENP, INTS3, JUP, KARS1, KDM1B, KEAP1, KHDRBS1, KHSRP, KIF11, KPNA2, KPNA3, KPNB1, KRT1, KRT10, KRT14, KRT16, KRT18, KRT2, KRT33A, KRT5, KRT6A, KRT6B, KRT84, KRT9, LMNA, LRPPRC, LRRC47, MACROH2A1, MAP4, MATR3, MB21D2, MBD6, MCM5, MCM7, MDC1, MIPEP, MKI67, MTHFD1, MX2, MYBPC1, MYH10, MYH9, NAB1, NEDD1, NMT1, NONO, NOP2, NOP56, NPM1, NUCLEOLIN, NUMA1, NUP153, NUP93, OSTM1, PABPC1, PABPC4, PABPN1, PAICS, PALB2, PARP1, PCM1, PDIA6, PELP1, PFKFB2, PFKFB3, PFKL, PGK1, PHGDH, PKM, PLK1, POGZ, POLDIP3, PRMT5, PSIP1, PSMC1, PSMD11, PSMD2, PSMD3, PTBP1, RACGAP1, RAD51C, RANGAP1, RARS1, RBBP7, RCC1, RNF25, RO60, RPL29, RPL4, RPL6, RPS14, RPSA, RUVBL1, RUVBL2, SAGE1, SART3, SASS6, SEC16A, SEPTIN11, SERBP1, SF3A1, SF3B1, SF3B2, SF3B3, SFPQ, SLC1A5, SLC25A3, SMARCC1, SMC1A, SMOX, SMTN, SNX2, SPTBN1, SSRP1, SUPT16H, TARDBP, TBL3, TCP1, TFRC, TMPO, TNPO1, TOP2A, TOP2B, TPX2, TRIM14, TRIM21, TRIM28, TUBA1A, TUBA1B, TUBB, TUBB2B, TUBB4A, TUBB4B, TUBG1, TXLNG, UBA1, UBA52, UBR5, UBTF, UTP18, VCP, VIM, WDR6, XRCC5, XRCC6, YTHDC2, YTHDF2, ZBTB2, ZC3HAV1, ZNF326

Column: jci-134-172137-s156.xlsx-Figure_S4C-BRCA2-Small-Gene_Symbol
Caption: Supplemental table 3
Genes (210): AASDHPPT, ACTG2, AIMP1, ALB, ALDOA, ALYREF, ANAPC10, ATP5PO, AURKB, BCKDHA, BRCA2, BRIX1, CACYBP, CASP12, CBX5, CDCA8, CDK4, CDK9, CENPV, CFL1, CHTOP, CLTA, CNBP, CNN3, CRYZ, CSRP2, DBT, DCD, DNAJB1, DNTTIP2, DRG1, DSG1, EBNA1BP2, EEF1B2, EEF1D, EEF1E1, EIF3H, EIF3I, EIF3K, EIF4A1, EMD, EML3, EXOSC3, FABP5, GAPDH, GCLM, GET4, GSTO2, GTF2B, GTPBP8, H1-0, H1-10, H1-2, H1-4, H2AC20, H2AZ2, H2BC12, H2BC13, H2BC18, H2BC21, H2BC26, HMGA1, HMGA2, HMGN1, HMGN2, HMGN3, HMGN4, HNRNPA0, HNRNPA1, HNRNPA2B1, HNRNPA3, HNRNPC, HNRNPH3, HNRNPM, HRNR, HSPA5, HSPA8, HSPA9, HSPD1, KATNAL2, KPLCE, KRT1, KRT10, KRT13, KRT14, KRT16, KRT2, KRT4, KRT5, KRT6B, KRT84, KRT9, LDHA, LDHB, LRP11, LRRC59, LYZ, MACROH2A1, MAD2L1, MAPK1, MAPK3, MAPRE1, MKI67, MORF4L1, MORF4L2, MRPL43, MRPS18B, MRPS22, MRPS28, MRPS5, NAA50, NDUFS3, NPM1, NSFL1C, NTPCR, NUDT12, OSTM1, PARP1, PCBP1, PCMT1, PCNA, PDHB, PGAM4, PGAM5, PHB1, PHB2, PKP1, PPIA, PPID, PPP1CB, PQBP1, PRDX1, PRDX2, PRSS3, PSMB4, PSMB6, PSMD7, QKI, RAD51, RALYL, RAN, RASAL3, RBMX, REXO2, RFC4, RFC5, RIMOC1, RORA, RPL10, RPL11, RPL12, RPL13, RPL13A, RPL15, RPL17, RPL18, RPL18A, RPL23A, RPL24, RPL26, RPL27A, RPL28, RPL29, RPL5, RPL7, RPL7A, RPL8, RPS10, RPS11, RPS13, RPS14, RPS2, RPS24, RPS25, RPS3, RPS3A, RPS4X, RPS5, RPS6, RPS9, S100A8, SARNP, SCAMP3, SEC22B, SLC25A11, SLC25A3, SLC25A5, SRPRB, SRSF3, SRSF8, STX7, SUPT16H, TAGLN2, TIMM50, TMEM109, TMX1, TOP2A, TPM3, TTC1, TUBA1A, TUBB2A, UBA52, VCP, VDAC2, VIM, WDR5, YWHAB, YWHAG, YWHAQ, YWHAZ

Column: jci-134-172137-s156.xlsx-Figure_S4C-NSFL1C-Big-Gene_Symbol
Caption: Supplemental table 3
Genes (30): ABCA5, ACTB, ALB, ANO7, ASPSCR1, CCNA1, CSF1, CSTF3, EEF1A2, EEF2, FXR1, H1-3, HSPA8, IDH3B, KRT1, KRT10, KRT14, KRT16, KRT2, KRT5, KRT6A, KRT9, MAPK3, NSFL1C, PLCXD2, SRRM2, UBA52, VCP, VDAC1, VPS13D

Column: jci-134-172137-s156.xlsx-Figure_S4C-NSFL1C-Small-Gene_Symbol
Caption: Supplemental table 3
Genes (132): AASDHPPT, AK2, ALB, ALDOA, ASPSCR1, AURKB, CACYBP, CDK4, CDK5, CDSN, CENPV, CFL1, COL14A1, CSNK1A1, CSRP2, CTNNA1, CYCS, DSC1, DSC3, DSG1, EEF1A2, EEF2, EXOSC3, FABP5, FAU, FLG2, GAPDH, GCLM, GGCT, GSDMA, H1-0, H1-2, H1-3, H1-5, H2AC20, H2AZ2, H2BC17, H2BC18, HMGB1, HNRNPA1, HNRNPA2B1, HNRNPA3, HNRNPM, HRNR, HSPA5, HSPB1, KPRP, KRT1, KRT10, KRT14, KRT2, KRT5, KRT6A, KRT6B, KRT77, KRT78, KRT80, KRT9, LYZ, MAPK1, MAPK14, MAPK3, MAT2B, NCCRP1, NDUFB9, NGLY1, NPM1, NSFL1C, NTPCR, PCBP1, PCBP3, PCMT1, PFN2, POTEF, PPP1CA, PRDX1, PRDX2, PRKAG1, PRPS2, PRSS3, PYCR1, PYCR2, RAB5C, RPL10, RPL11, RPL13, RPL17, RPL19, RPL21, RPL24, RPL26, RPL27A, RPL28, RPL29, RPL30, RPL31, RPL32, RPL5, RPL7, RPL7A, RPL8, RPS11, RPS14, RPS16, RPS2, RPS20, RPS3, RPS3A, RPS4X, RPS5, RPS6, RPS8, SBSN, SDHB, SERPINB12, SLC25A11, SLC25A5, TAGLN2, TARDBP, TCEA2, TGM3, TIMM50, TK1, TPI1, UBA52, UBAC2, UBE2S, UBXN1, UBXN2A, VCF1, VCP, VIM

Column: jci-134-172137-s156.xlsx-Figure_5A-AURKB-empty-Gene_Symbol
Caption: Supplemental table 3
Genes (391): AAMP, ABCA5, ABCD3, ABI1, ACACA, ACAT1, ACTG1, ACTN1, ACTR6, ADAR, AGK, AHCY, AHCYL1, AHSA1, AIFM1, AIP, AKAP8, AKAP8L, ALB, ALDH18A1, ALDH1B1, ALG1, ANGEL2, ANKMY2, ANKRD52, AP1G1, AP2A1, AP2B1, ASAP2, ASCC3, ATAD3B, ATP1A1, ATP2A2, ATP5F1A, ATP5F1B, AURKA, AURKB, AZGP1, BCKDHA, BICC1, BLMH, BSG, CAD, CAND2, CCDC47, CCT2, CCT3, CCT4, CCT5, CCT6A, CCT7, CCT8, CDC37, CHEK1, CKB, CLK3, CLK4, CNP, COPS3, CPSF1, CPSF6, CPT1A, CSDE1, CSK, CTPS1, CUL4B, CYFIP2, DBNL, DBT, DCD, DDB1, DDX1, DDX17, DDX21, DDX3X, DDX5, DDX6, DENND4A, DHX15, DHX36, DHX40, DHX9, DICER1, DLD, DNAJA1, DNAJA2, DNAJA4, DNAJB11, DNAJC10, DNAJC7, DOCK7, DSC1, DSG1, DSP, ECSIT, EEF1A1, EEF1A2, EEF1G, EEF2, EGLN1, EIF2S3, EIF3A, EIF3B, EIF3CL, EIF3D, EIF4A1, EIF4A3, EIF4B, ENO1, ENO3, ENTR1, ESRRA, ESYT1, EWSR1, EXD2, FAF2, FAM120B, FAR1, FARSA, FASN, FBXO21, FKBP4, FKBP5, FKBP8, FLAD1, FLG2, FUS, FXR1, FXR2, GANAB, GAPDH, GART, GFM1, GIGYF1, GIGYF2, GMPS, GNL3, GNPAT, GPATCH2L, GPI, GRSF1, GSK3B, GTF3C3, H1-2, H1-4, H2AC20, HACL2, HADHA, HAT1, HBS1L, HDAC2, HDLBP, HELZ, HERC1, HERC5, HNRNPD, HNRNPF, HNRNPH1, HNRNPH2, HNRNPK, HNRNPL, HNRNPM, HNRNPR, HNRNPU, HRNR, HSD17B4, HSDL2, HSP90AA1, HSP90AB1, HSPA4, HSPA5, HSPA8, HSPA9, HSPD1, HSPH1, IGF2BP1, IMPDH2, INCENP, IPO4, IPO5, IRS4, JUP, KHDRBS1, KHSRP, KPNA2, KPNB1, KRT1, KRT10, KRT14, KRT16, KRT17, KRT2, KRT5, KRT6A, KRT6B, KRT74, KRT77, KRT78, KRT9, LARP4, LAS1L, LBR, LPCAT1, LRPPRC, LRRC1, LTF, LUC7L2, LYZ, MAGED1, MAGED2, MAPK9, MAPKAP1, MATR3, MCCC1, MCCC2, MCM3, MCM4, MCM5, MCM7, MCMBP, ME2, MN1, MOGS, MRPS27, MSH6, MTHFD1, MTHFD1L, MTO1, NAA20, NAF1, NAP1L1, NCKAP1, NDUFS1, NDUFS2, NFS1, NOL9, NONO, NPEPPS, NPM1, NR2F2, NSUN2, NT5DC2, NUCLEOLIN, NUDC, NUDT13, NUP155, NUP188, NUP50, NUP93, OLA1, PABPC1, PADI4, PAPPA, PARS2, PC, PCBP1, PCBP2, PCCA, PCCB, PDCD2, PDCD2L, PDIA6, PDK3, PELO, PHAX, PHGDH, PIK3R2, PKM, PKN2, PLCD4, PLCXD2, PLOD1, PLOD2, PLS3, POLD1, POLR1B, POLR2B, PPM1G, PPP2R1A, PPP2R1B, PPP2R2A, PPP2R2D, PPP5C, PPP6R2, PPP6R3, PRDX4, PREPL, PRKCI, PRMT5, PRPF8, PRRC2B, PSMC4, PSMC5, PSMD1, PSMD3, PTBP1, PTGES3, RBBP6, RBBP7, RBL2, RBM12B, RBM15, RBM39, RBM6, RCC2, RCN2, RIOK2, RNH1, RNMT, RPL11, RPL3, RPL4, RPL6, RPN1, RPN2, RPSA, RPTOR, RRP12, RUVBL1, RUVBL2, S100A9, SAMHD1, SBSN, SCAF8, SEMG2, SERBP1, SF3B3, SFPQ, SLC1A5, SLC25A13, SLC25A3, SLC25A5, SLC36A2, SLC3A2, SLC4A7, SNRNP70, SPTLC1, SRRT, SSB, STIP1, SYTL3, TARDBP, TARS1, TARS2, TCF25, TCP1, TGM1, TMPO, TP53, TRAFD1, TRAP1, TRIM28, TTC4, TTK, TUBA1A, TUBA1B, TUBA1C, TUBB, TUBB2A, TUBB4A, TUBB4B, TUBB6, TUFM, TXNDC5, TYSND1, UBA1, UBA52, UBAP2L, UBR5, UBXN2B, UGGT1, UMPS, USP11, USP15, USP47, USP7, USP9X, UTS2, VCP, VIM, VPS35, WDR26, WDR6, WRNIP1, XPO1, XRN2, YBX1, YLPM1, YTHDF2, ZC3HAV1, ZNF598

Column: jci-134-172137-s156.xlsx-Figure_5A-AURKB-Myc-G97R-Gene_Symbol
Caption: Supplemental table 3
Genes (422): AARS1, ABCD3, ABCF1, ACACA, ACIN1, ACLY, ACSL3, ACTB, AIFM1, AKAP12, AKAP17A, ALB, ALDH18A1, ALDH7A1, AP3D1, APOB, ARCN1, ASNS, ATAD3B, ATIC, ATP1A1, ATP2A2, ATP5F1A, ATP5F1B, ATXN2L, AURKA, AURKB, BAZ1B, BCLAF1, BOP1, BYSL, CAD, CALML5, CALR, CAND1, CANX, CAPRIN1, CAT, CCNT1, CCT2, CCT3, CCT4, CCT5, CCT6A, CCT7, CCT8, CDC42BPB, CDC5L, CDC73, CDH23, CKAP4, CKAP5, CLTC, COG3, COPA, COPB1, COPB2, COPG1, CPSF6, CRNKL1, CSDE1, CSE1L, CTPS1, DARS1, DARS2, DCD, DDB1, DDX1, DDX17, DDX18, DDX19B, DDX21, DDX24, DDX3X, DDX41, DDX46, DDX5, DDX50, DDX51, DDX54, DDX56, DDX6, DHX15, DHX16, DHX30, DHX36, DHX40, DHX9, DKC1, DLD, DNAH2, DNTTIP2, DSG1, DSP, DYNC1H1, EEF1A1, EEF2, EFTUD2, EIF2A, EIF2S2, EIF3A, EIF3B, EIF3CL, EIF3D, EIF3L, EIF4A1, EIF4B, EIF4G1, EIF5B, ENAH, EPB41L2, EPRS1, EPS15L1, ESYT1, EWSR1, EXOSC10, EXOSC9, EZR, FARSA, FASN, FBL, FGD5, FKBP4, FLG2, FLNA, FLNB, FLNC, FTSJ3, FUBP1, FUS, FXR1, G3BP1, G6PD, GANAB, GAPDH, GART, GIGYF2, GLMN, GNL3, GPATCH4, GPI, GTPBP4, H1-2, H1-3, H1-4, H2AC20, H2AZ2, H2BC18, H2BC21, HADHA, HCFC1, HDAC1, HDLBP, HEATR1, HERC1, HERC5, HNRNPC, HNRNPH1, HNRNPK, HNRNPL, HNRNPM, HNRNPR, HNRNPU, HNRNPUL1, HP1BP3, HSD17B4, HSP90AA1, HSP90AB1, HSP90B1, HSPA4, HSPA4L, HSPA5, HSPA8, HSPA9, HSPD1, HSPH1, HTATSF1, HUWE1, HYOU1, IARS1, IARS2, IGF2BP1, IGF2BP2, ILF3, IMPDH2, INCENP, IPO4, IPO5, IRS4, JUP, KARS1, KHDRBS1, KHSRP, KIF2A, KIF5B, KPNA2, KPNA3, KPNB1, KRT1, KRT10, KRT14, KRT16, KRT2, KRT4, KRT5, KRT6A, KRT6B, KRT74, KRT9, LAP3, LARS1, LBR, LIG3, LMNA, LMNB1, LRPPRC, LRRC47, LTF, LYZ, MACROH2A1, MAP1LC3B, MAP4, MATR3, MB21D2, MCM2, MCM3, MCM4, MCM5, MCM6, MCM7, MSH2, MTHFD1, MTHFD1L, MTOR, MTREX, MYBBP1A, MYH10, MYH9, NAT10, NKAPL, NKRF, NMT1, NOC2L, NOC3L, NOL10, NOL11, NOL6, NOLC1, NOM1, NONO, NOP2, NOP56, NOP58, NPEPPS, NPM1, NPM3, NSF, NSFL1C, NSUN2, NUCLEOLIN, NUP155, NUP205, NUP93, P4HB, PABPC1, PABPC4, PARP1, PCBP3, PDCD11, PDIA3, PDIA4, PDIA6, PES1, PFKL, PGM1, PGM3, PHGDH, PKM, PKN2, PLOD1, PLS3, PNN, PPAT, PPIL4, PPM1F, PPP2R1A, PRKDC, PRMT3, PRMT5, PRPF19, PRPF40A, PRPF8, PRRC2A, PRRC2C, PSMD1, PSMD2, PSMD3, PSMD4, PTBP1, PUF60, PXN, RAD23A, RANGAP1, RARS1, RBBP4, RBM15, RBM25, RBM28, RBM34, RBM39, RCC2, RO60, RPA1, RPL11, RPL3, RPL4, RPL6, RPL7, RPL7A, RPL8, RPN1, RPN2, RPS14, RPS3, RPS5, RPS8, RRP12, RRP1B, RSL1D1, RUVBL1, S100A8, SAFB, SASS6, SBSN, SDHA, SERBP1, SF3A1, SF3B1, SF3B2, SF3B3, SFPQ, SHMT2, SLC16A1, SLC1A5, SLC25A13, SLC25A3, SLC25A48, SLC25A5, SLC3A2, SLK, SMARCA5, SMARCC1, SMC1A, SMC2, SMC3, SMC4, SND1, SNRNP200, SNW1, SRRT, SRSF3, SRSF6, SSRP1, STAU1, STIP1, SUPT16H, SYNCRIP, TARS1, TBL3, TCERG1, TCP1, TFRC, TGM1, THOC2, THRAP3, TKT, TLN1, TMPO, TNPO1, TOP1, TOP2A, TOP2B, TPR, TRAP1, TRIM28, TSR1, TUBA1B, TUBA1C, TUBB, TUBB2A, TUBB4B, U2AF2, UBA1, UBA52, UBAP2L, UBE2O, UBR5, USP7, USP9X, UTP15, UTP18, UTY, VCP, VIM, VPS35, WDR3, WDR36, WDR43, WDR6, WRNIP1, XPO1, XRCC5, XRCC6, XRN2, YLPM1, YTHDF2, ZC3H15, ZC3H4, ZC3HAV1, ZNF207, ZNF561, ZYX
